Paper: PMC6134936
Gene lists read by software from the paper's tables and supplementary files (Rummagene). Names were converted to human gene symbols, whatever the organism studied; row order is not kept.

Column: thnov08p4345s3.xlsx-Table_S3-Unnamed_1
Caption: Supplementary tables 3-8  Click here for additional data file
Genes (261): ABCC8, ABR, ABTB2, ABTB3, ADAMTS14, ADGRA3, ADM2, AHNAK2, AKR1C1, ALDH1A1, ALDH2, ALKAL2, ALOX5, ANKRD9, APLN, AR, ARHGAP24, ARL4D, AXIN2, B3GNT3, B4GALNT3, BASP1, BCL2, BEAN1, BEX1, BHLHE40, BLACAT1, BMAL2, C16orf89, C8orf48, CAVIN2, CBLN1, CCDC110, CCDC13, CCDC170, CCNP, CD36, CD55, CDC42BPG, CDC42EP3, CDON, CFAP221, CFAP46, CFAP57, CGNL1, CHCHD10, CHI3L1, CKB, CLCNKB, CLUL1, COL9A3, CORO2B, CPQ, CRABP1, CREB5, CRELD2, CXXC4, CYP2S1, DEPTOR, DIO1, DNAH9, DNALI1, DUSP15, DUSP5, EBF4, EFHC2, ELAPOR1, ELF3, ELMO1, EMID1, ENTREP1, ENTREP2, EPHA10, ERBB3, ERBB4, ERO1B, ESRRG, FAM167A, FAM181A, FAM234B, FAXC, FAXDC2, FBLN2, FBLN7, FHL1, FOXA2, FRMD5, FSTL3, GABRD, GALNT17, GALNT9, GATM, GCSH, GNA14, GOLGA7B, GPER1, GPR83, GRB14, GRB7, GRIK4, GRIN2C, GSTM3, HACD1, HGD, HIGD1B, HLF, HSD11B2, HSD17B6, HYOU1, ID4, IFT70A, IFTAP, IP6K3, IQGAP2, IRF5, IRS1, ITGA2, ITGA3, ITGB4, ITPR1, KATNAL2, KCNAB1, KCNIP3, KCNQ1, KCNQ3, KCTD8, KIF6, KIT, LCN2, LDHD, LGI3, LIPG, LOC102724197, LRP2, LZTS1, MAP1LC3A, MAP3K6, MATN3, MDH1B, MEGF9, MILR1, MIOX, MLLT3, MPPED2, MST1R, MT1G, MT1H, MTMR11, MUC1, MYO1G, NALF2, NGEF, NPTXR, NR1D1, NUAK2, NUPR2, OLFM2, OR2W3, OTOS, P2RY6, PACRG, PBX4, PDE10A, PDLIM7, PELI1, PERP, PGF, PGM5, PIWIL1, PKHD1L1, PLA2G4F, PLCH1, PLK3, PPARG, PPARGC1A, PPM1L, PRKCQ, PRKG1, PROS1, PRRX1, PRSS22, PTPRE, RAG1, RARB, RBM20, RCAN1, RGS16, RIMKLA, RIMS4, RIPOR3, RNF150, RNF157, RPS6KA6, RSPH6A, RUNX1, SAMD5, SDF2L1, SDK2, SH3BGR, SHANK2, SHISA6, SLC16A2, SLC19A1, SLC25A33, SLC25A42, SLC26A4, SLC26A7, SLC29A4, SLC34A2, SLC35F2, SLC39A14, SLC4A4, SLC5A8, SLCO4A1, SNTA1, SOD3, SORBS2, SPATA17, SPEF1, SPOCK2, SPX, SSC4D, ST8SIA4, STAC, STARD13, STXBP5L, SYT1, SYTL3, TBC1D2, TCEAL2, TCF7L1, TG, TGM2, TM4SF1, TMC6, TMEM164, TMEM178B, TMEM184A, TMEM220, TMPRSS4, TNFRSF10B, TOP6BL, TP53INP2, TPO, TRIM36, TRIM58, TSPAN33, TSPAN7, TTC39B, TTYH2, UNC5CL, UPP1, USP2, UST, VIPR1, VLDLR, WASF3, WFS1, WNT4, WTIP, WWOX

Column: thnov08p4345s3.xlsx-Table_S4-Table_S4_dysregulated_genes_associated_with_disease_free_survival_of_PTC_patients
Caption: Supplementary tables 3-8  Click here for additional data file
Genes (8): AKR1C1, CAVIN2, GALNT9, GOLGA7B, HIGD1B, PGM5, RCAN1, SOD3

Column: thnov08p4345s3.xlsx-Table_S6-Unnamed_2
Caption: Supplementary tables 3-8  Click here for additional data file
Genes (490): AAK1, AASS, ABCC9, ABTB2, ABTB3, ACACB, ACKR2, ACOT11, ACOT7, ACSL6, ADAM12, ADAM22, ADAM23, ADAMTS9, ADGRA3, ADGRV1, ADORA1, ADRA2A, ADRA2C, AGPAT4, AIF1L, AKAP12, AKAP3, AKR1C2, AKR1E2, ALDH1L2, ALDH3B1, ANGPTL1, ANK3, ANKRD18A, ANKRD35, ANKRD53, ANKS1B, ANO5, AOX1, APOA1, AQP7, ARC, ARHGAP24, ARHGDIB, ARHGEF28, ART4, ASPM, ASPNAT, B3GNT7, B4GALNT3, BASP1, BCL11A, BCL2L11, BMAL1, BMAL2, BMP1, BMP8A, C1QTNF7, C1orf116, C1orf226, C3orf52, CACNA2D1, CACNB4, CAMK1D, CAMK2N1, CASZ1, CCDC13, CCDC170, CCDC85A, CCL19, CCL21, CCSER1, CD109, CD302, CD38, CD8A, CDADC1, CDC14B, CDH24, CDH6, CDHR3, CDKN2A, CDON, CFAP210, CFAP221, CFAP43, CFAP46, CFAP65, CLCNKB, CLDN1, CLDN16, CLEC5A, CLEC7A, CLSTN2, CNTN5, COL13A1, COL23A1, COL27A1, COL28A1, COL5A1, COL8A1, COL8A2, CORO2A, CPEB4, CPXM2, CRACR2B, CRTAC1, CRYBG3, CTH, CTHRC1, CTSC, CYBRD1, CYP17A1, CYSLTR2, CYSRT1, CYTH3, DCN, DDR2, DDX25, DENND6A, DEPTOR, DGKI, DHRS9, DIRAS2, DLG2, DNAH7, DNALI1, DNASE1L3, DOCK9, DOK7, DPP4, DPP6, DPT, DRAM1, DRC9, DTX4, DUSP4, DUSP6, ECE1, ECM2, EGR1, EGR2, EGR3, ELFN1, ELMO1, ENC1, ENTPD2, EPB41L4B, EPHA10, EPHA5, EPHB1, EPHB3, EPS8, ERBB3, ERO1B, ESRRG, FAHD2A, FAM167A, FAM181B, FAM234B, FAT4, FAXC, FAXDC2, FBLN2, FBLN7, FBXO2, FBXO30, FBXO41, FCGR2A, FGFR2, FGL2, FHDC1, FJX1, FLRT1, FMOD, FN1, FOXP2, FOXQ1, FRAS1, FZD5, FZD8, GABRD, GALE, GALNT7, GARNL3, GGCT, GHR, GJB3, GLB1L3, GLIS3, GLT1D1, GNLY, GOLT1A, GPRIN1, GREB1, GRIK2, GSTM3, GSTM5, HECW1, HES4, HEY2, HGF, HLA-DQB2, HPCAL4, HYOU1, ID4, IFITM10, IFT70A, IGF2BP2, IGFBP6, IGFBPL1, IGFN1, IGSF10, IGSF21, IGSF9B, IL17RD, IL1RAP, IL7R, IPCEF1, IQGAP3, IRF5, IRS1, ITGA2, ITK, ITPR1, IYD, JAKMIP3, JUN, KCND3, KCNK2, KCNQ3, KCNS3, KCP, KIAA1614, KIF12, KIF1A, KIF6, KIT, KLF6, KLHL3, KRT80, LAD1, LAMB3, LAMC2, LAYN, LGI3, LIFR, LIPH, LMOD1, LONRF2, LOXL2, LPAR5, LRIG1, LRP1B, LRP2, LRP4, LRRC15, LRRC2, LRRC4, LRRC4C, LRRIQ1, LRRN4CL, LTF, LZTS1, MACC1, MAP3K6, MARCO, MASP1, MATN2, MCUB, MDFI, MDK, MEI4, MET, MEX3A, MINDY1, MKI67, MLLT3, MPPED2, MROH6, MROH7, MS4A1, MST1R, MTMR11, MXRA8, MYO1G, NAB2, NCAM1, NCKAP5, NCS1, NECTIN4, NEGR1, NGEF, NMNAT3, NOD1, NOX4, NR4A1, NR4A3, OGDHL, OLFML1, P2RY6, P3H3, PAIP2B, PAPSS2, PAQR6, PC, PCDHAC2, PCED1B, PCLO, PDE11A, PDE1C, PDE5A, PDGFA, PDGFRA, PDLIM4, PDLIM7, PDZK1IP1, PERP, PFKFB2, PGM5, PHLDA3, PHYHIP, PIANP, PID1, PIP5KL1, PIWIL1, PKIA, PLA2R1, PLAG1, PLAU, PLCH1, PLEKHN1, PLSCR4, PLXNC1, PLXND1, PODN, POPDC1, POU2F3, PPARGC1A, PPM1L, PRDM16, PRELP, PREX2, PRKCQ, PROX1, PRR15, PRRX1, PRSS23, PSD3, PTCH2, PTCHD4, PTP4A3, PTPN4, PTPRE, PTPRO, PTPRU, QSOX1, RAB23, RAP1GAP, RAPH1, RARB, RASL11A, RASSF9, RCAN2, RDH5, RELN, RGS8, RIMKLA, RIMS2, RIN1, RNF150, ROR2, RRM2, RSPO3, RUNX1T1, RUNX2, RXRG, RYR2, S100A1, S100A11, S100A16, SAMD11, SCD, SCN3B, SCUBE3, SDC2, SDC3, SDK1, SERINC2, SFRP4, SGCD, SGPP2, SH2D6, SH3RF1, SHANK2, SHC3, SHPRH, SIPA1L2, SLC16A7, SLC22A3, SLC25A15, SLC25A25, SLC25A33, SLC26A4, SLC29A4, SLC34A2, SLC35F2, SLC39A14, SLC44A4, SLC4A4, SLC5A8, SMAD9, SORBS2, SOX4, SPATA17, SPOCK2, SPTBN2, SPX, SRF, ST8SIA1, STAB2, STAC, STARD13, STEAP2, STING1, STOX2, STXBP5L, SUCNR1, SULT1C4, SVEP1, SYDE2, SYNE1, SYT9, SYTL1, TACSTD2, TBC1D2, TBC1D4, TBX18, TCF7L1, TDRD6, TEKT2, TENM2, TFCP2L1, TFPI, TG, TGFA, TGFBR1, TGM1, TMEM108, TMEM119, TMEM132A, TMEM154, TMEM178B, TMEM184A, TMEM232, TMEM79, TMPRSS4, TMT1B, TNFRSF11B, TNFRSF18, TNFSF15, TNS3, TOP6BL, TOX, TPO, TPPP, TRABD2A, TRIM29, TRIM58, TRMT9B, TRPM3, TRPV6, TSC22D1, TSPAN11, TTC39B, TUB, TUSC3, UNC5B, UNC5CL, UNC80, USP49, VANGL1, VIPR1, VLDLR, WASF3, WFS1, WNT10A, WSCD2, XPR1, ZFHX4, ZFP36L2, ZFPM2, ZMAT3, ZNF804B

Column: thnov08p4345s3.xlsx-Table_S8-Unnamed_5
Caption: Supplementary tables 3-8  Click here for additional data file
Genes (123): ACAP2, ACVR2A, ARHGAP12, ARHGAP5, ARHGEF12, ATG2B, ATP5F1C, ATP8A1, ATXN10, BAZ1A, BBX, BMPR2, CAPZA1, CCDC66, CCDC91, CCSER2, CDYL, CEP350, CLASP1, DCUN1D4, DEK, DNAJC3, DOCK1, DYM, DYNC1H1, EMB, EPB41L2, ERBIN, ESYT2, EXOC6B, EXOSC1, FANCL, FAT1, FBXO7, FGD4, FGFR2, FKBP3, FNDC3B, FTO, GALK2, GLRX, GOLPH3, GPBP1L1, GREB1L, GRHPR, HNRNPC, HP1BP3, HPS5, KANSL1L, KATNAL2, KIFAP3, KLHL24, KMT2C, LPGAT1, LRCH3, MAN1A2, MAP3K5, MAPK8, MARCHF6, MBOAT2, METTL3, MINDY3, MSANTD3-TMEFF1, MTR, NAB1, NECTIN3, NEDD4L, NPNT, NR3C2, NTRK2, OGA, ORC4, PARD3, PCM1, PHF21A, PHKB, PLOD2, PMS1, PTPN13, PTPRM, RBM33, RBM39, RBPMS, RCAN3, RELL1, RHBDD1, RPRD1A, RPRD1B, RREB1, RTN4, SEC11A, SETD2, SETD3, SFMBT2, SLC26A7, SMARCA5, SP100, SPATA7, STK33, TBCEL, TG, TJP1, TMEM165, TNPO3, TPO, TRIM33, UBR5, UBXN7, UIMC1, UTP18, UTRN, UXS1, VAMP3, VMP1, VPS13D, WDR41, XPO1, ZBTB44, ZDHHC21, ZFAND6, ZFPM2, ZNF148, ZNF483

Column: thnov08p4345s4.xlsx-Retained_intron_events-Table_S9-1_Differential_retained_intron_events_identified_in_papillary_thyroid_carcinoma
Caption: Supplementary table 9  Click here for additional data file
Genes (6): ACTB, ATF4, CTNNB1, GMFG, INTS3, KMT2C

Column: thnov08p4345s4.xlsx-Mutually_exclusive_exons_events-Table_S9-2_Differential_mutually_exclusive_exons_events_identified_in_papillary_thyroid_carcinoma
Caption: Supplementary table 9  Click here for additional data file
Genes (21): CCDC17, CD47, FBLN2, FBXL13, FCGBP, FKBP1B, FN1, ITGB4, KIAA1217, LEKR1, LSR, NAALAD2, NFRKB, OIP5, PABIR3, PDLIM7, SEC31A, SERPINA1, SLC12A8, TASP1, TMEM116

Column: thnov08p4345s4.xlsx-Alternative_5_splice_sites-Table_S9-3_Differential_alternative_5_splice_sites_identified_in_papillary_thyroid_carcinoma
Caption: Supplementary table 9  Click here for additional data file
Genes (7): ACTG1, ATP5MC1, MLF1, STIM1, TAF6, TAGLN, TCEAL3

Column: thnov08p4345s4.xlsx-Alternative_3_splice_sites-Table_S9-4_Differential_alternative_3_splice_sites_identified_in_papillary_thyroid_carcinoma
Caption: Supplementary table 9  Click here for additional data file
Genes (6): CTNNB1, FAM13A, ODC1, RNH1, SFXN1, VDAC2

Column: thnov08p4345s4.xlsx-Skipped_exon_events-Table_S9-5_Differential_skipped_exon_events_identified_in_papillary_thyroid_carcinoma
Caption: Supplementary table 9  Click here for additional data file
Genes (45): ACSM1, ADGRL2, ATP13A3, BIN1, C2CD5, CACNB3, CAST, CD47, CKMT2, EMC10, EPB41L1, FANCE, FBLN2, FKBP7, FN1, HLA-F, ITGB4, KIAA1217, LRP2BP, LRRC37A3, LSR, MYO6, NMNAT3, NUMA1, PAAF1, PABIR3, PCGF6, PDLIM7, PHF7, PLK3, PTBP2, SEC31A, SERPINA1, SNRPN, SUGCT, TCF7L2, TNC, TTC23, TTC7A, VEGFA, VPS29, WDR17, WDR27, ZNF317, ZNF875

Column: thnov08p4345s6.xlsx-Table_S11-Unnamed_6
Caption: Supplementary table 11  Click here for additional data file
Genes (888): AAK1, ABO, ACE, ACER3, ACIN1, ACOT2, ACOT8, ACOX1, ACTB, ACTN4, ACYP1, ADA2, ADAM19, ADIRF, AHR, AJUBA, AKAP13, AKR1C3, ALCAM, ALDOC, ALG10B, ALKBH5, AMIGO3, AMOT, AMOTL1, ANAPC16, ANKDD1A, ANKRD10, ANKRD12, ANKRD27, ANOS1, ANTXR1, ANXA1, ANXA5, AOPEP, AP1S1, AP1S3, AP4S1, AP5B1, APC2, APOBEC3F, APOL6, APOOL, ARFGAP1, ARHGAP21, ARHGAP29, ARHGAP42, ARID1B, ARL8B, ARMCX2, ARPIN, ARRDC1, ARSA, ARSD, ARVCF, ASF1A, ASIC2, ATAD3C, ATF6, ATF7IP, ATG14, ATG16L1, ATG2B, ATMIN, ATN1, ATOSA, ATP2A2, ATP6AP1, ATP6AP2, ATP6V0E1, AVL9, AZIN1, B4GALT5, BAG1, BAZ2A, BBOF1, BCAP29, BLCAP, BMS1, BNC2, BRD3, BTAF1, BUD23, C11orf58, C15orf40, C17orf75, C22orf23, CA5B, CADM1, CADM4, CALR, CARD8, CASP10, CAV1, CBLB, CCDC200, CCDC28A, CCDC60, CCL28, CCND1, CCND2, CD164, CD22, CD44, CD46, CD99L2, CDC73, CDCA4, CDH1, CDK10, CDS2, CDV3, CEBPZ, CENATAC, CENPC, CEP170B, CFLAR, CHKA, CHMP1B, CHMP2B, CHSY1, CINP, CLDN23, CLEC2B, CLEC2D, CLIC6, CLIP4, CLN5, CMTM4, COG1, COL18A1, COL4A2, COL4A5, COQ4, CORO6, COX18, COX7B, CPNE8, CPPED1, CPSF2, CRCP, CRIM1, CRLF3, CTC1, CTDP1, CTIF, CTNS, CTPS2, CTSA, CTSB, CWF19L1, CYP4V2, CYTH2, DAP3, DAPK2, DCAF16, DCTN5, DCUN1D2, DDX17, DDX5, DEPTOR, DEXI, DGLUCY, DHX40, DICER1, DIDO1, DLG2, DMAC2L, DMD, DMKN, DNAAF4, DNAJB11, DNAJC15, DNAJC24, DNASE1L1, DOCK1, DOT1L, DPP9, DPY19L4, DSE, DTWD2, DUSP14, DYNC1I2, DYNLL1, DYRK1A, ECHDC2, EEF1D, EEF2K, EFCAB13, EFNB1, EGR3, EIF2S1, EIF2S3, EIF4EBP3, ELAC1, ELMO1, ELOB, ELP3, ENGASE, ENOSF1, ENPP1, EPPK1, ERO1A, ERP27, ESD, ETS1, EVC2, EXD3, EXOSC6, EZR, F11R, FAABTP, FAAP100, FAM111A, FAM174B, FAM177A1, FAM199X, FAM221A, FBXL18, FBXO10, FBXO34, FCF1, FCGBP, FECH, FEZ2, FHDC1, FHIP1A, FHIP2A, FKBP5, FLNA, FLNB, FNBP4, FOXO1, FRG1, FTL, GAB2, GABPA, GABRE, GALNT18, GARRE1, GATC, GATD1, GBP4, GDAP1, GGA2, GIPC1, GIT1, GLCCI1, GLIS3, GLS, GNA11, GNB4, GNL3L, GNPNAT1, GNPTAB, GNPTG, GOLGA4, GOLGA8A, GOLGA8B, GOLGA8H, GOLGA8J, GOLGA8M, GOLGA8N, GOLGA8O, GOLGA8S, GON4L, GOSR1, GPATCH8, GPBP1L1, GPIHBP1, GRAMD2B, GRHL2, GSDMB, GSDMD, GSN, GSR, GTF3C4, GZF1, H2AZ2, H6PD, HACD2, HAPSTR1, HAUS8, HEATR3, HEBP2, HELZ, HERPUD1, HFM1, HGS, HINT1, HIPK3, HLA-A, HLA-C, HLA-DOA, HLA-DQB1, HMGB1, HMGXB4, HNRNPC, HNRNPH3, HOOK3, HOPX, HP1BP3, HSBP1, HSD17B4, HSDL1, HSDL2, HSP90AA1, HSP90B1, HSPA5, HUWE1, HYCC1, ICMT, ICOSLG, IDS, IFIT5, IFNAR1, IFNAR2, IGF2R, IGFBP5, IGLL5, IKBKG, IL13RA1, IMPACT, INPP5F, INPPL1, INSR, IPO5, IRS2, ISYNA1, ITGA3, ITGAX, ITGBL1, ITPR3, ITPRIPL2, IYD, JMJD1C, JUND, KANK1, KANSL1L, KAT6A, KAT8, KCNC3, KCNE3, KCNJ15, KCNJ16, KCNQ5, KCTD2, KDELR1, KDSR, KIAA1143, KIAA1217, KIAA1671, KLF5, KLF6, KLHL7, KMT2E, KMT5B, KPNA3, KPNA4, KRABD5, KRT80, LAIR1, LAMP1, LAMP2, LAMTOR3, LDB1, LENG8, LETMD1, LGALS3, LINGO1, LMO7, LOC391322, LONRF3, LPAR1, LRP11, LRRC14, LRRC57, LRRC61, LSM14A, LSR, LTBP3, LUC7L, LY6G5B, MAGOH, MAGT1, MALT1, MAP2, MAP2K3, MAP4K1, MAP7D3, MAPK1IP1L, MARK3, MARK4, MAST2, MAVS, MC1R, MCAM, MCM4, MCRIP1, MDM2, MDM4, MECP2, MED13, MED18, MED21, MEF2A, MESD, MET, METTL2B, METTL3, METTL9, MIS18A, MKI67, MKNK2, MLXIP, MMP24, MORF4L1, MPHOSPH8, MPV17L, MRI1, MRNIP, MRPL30, MRTO4, MSL3, MSN, MSRB3, MT1A, MTCL2, MTDH, MUC15, MYADM, MYO15B, MYO1C, MYO1D, MYO5C, MYO9A, N4BP2L2, NABP1, NAPB, NASP, NBDY, NBPF1, NBPF20, NBPF3, NBPF8, NCAPD2, NCLN, NCOR1, NDFIP1, NDUFV3, NEIL1, NFE2L2, NFIB, NFIC, NIBAN1, NICN1, NIPA1, NIPBL, NKAIN4, NKX2-1, NOM1, NOP14, NR3C2, NRIP1, NUDCD1, NUDT19, NUMB, NUMBL, NUP43, NUPR2, OCIAD1, OGFOD1, OIT3, OLFML2A, ORAI2, ORMDL3, OSGEP, P3H4, P4HA1, PABIR2, PAICS, PAK6, PAN3, PANX2, PARD6B, PARP4, PATJ, PAX8, PBX1, PCNA, PCNX1, PCNX2, PDCD4, PDCL, PDE1A, PDE3A, PDE7A, PDE8B, PDIA4, PDP2, PDSS2, PEBP1, PEBP4, PECAM1, PEX26, PEX39, PFDN5, PGAM5, PGGHG, PGPEP1, PGS1, PHACTR4, PHAX, PHF21A, PHF7, PHKA2, PHKB, PI16, PIAS4, PIDD1, PIEZO1, PIGA, PIGH, PIK3C2A, PIK3IP1, PINK1, PLA2G4C, PLCB4, PLEKHA2, PLEKHH1, PLEKHO1, PLIN3, PLPP3, PLPP5, PLXDC2, PM20D2, PNMA8A, PNPO, POFUT4, POGZ, POLD3, POLDIP3, POLE2, POLR2J3, POLR2L, PPHLN1, PPIA, PPIL6, PPP1R12C, PPP1R13B, PPP1R14C, PPP2R1B, PPP2R5C, PPP6R2, PRDM15, PRKX, PRR22, PRX, PSIP1, PSMD14, PTCH2, PTEN, PTER, PTGR3, PTPN14, PTPRE, PTPRM, PTPRS, PUM2, PVR, PXMP4, QNG1, QSER1, RAB7A, RAB8A, RABEP1, RABGEF1, RABL2A, RAC1, RAD52, RAI2, RALGAPA2, RAP1GAP2, RAPGEF3, RASA1, RASSF1, RBAK, RBBP9, RBM19, RBM23, RBM3, RBM39, RBMX, RBPMS, RBSN, RCBTB1, RGL3, RIC8B, RIF1, RIN2, RINL, RNF167, ROCK1, RPA1, RPL10, RPL12, RPL14, RPL30, RPL37A, RPS15A, RPS19, RPS25, RPS29, RPS3, RPS6KA6, RRP36, RSL1D1, RSPO4, RTTN, RUFY2, RUNX1, S1PR2, SACK1B, SALL1, SAMD4A, SBK1, SCARF1, SCNN1A, SDHAF4, SEC16A, SEC63, SERBP1, SETD3, SETX, SF3A2, SFTPB, SFTPD, SH2D3A, SH3BGRL, SH3BP2, SHROOM4, SIN3B, SLC11A2, SLC12A6, SLC17A5, SLC20A2, SLC24A1, SLC25A10, SLC25A16, SLC25A23, SLC25A27, SLC25A29, SLC25A3, SLC25A45, SLC25A53, SLC26A7, SLC35A3, SLC35E2B, SLC37A1, SLC38A10, SLC39A10, SLC43A3, SLC46A3, SLC7A2, SLC9A7, SLCO5A1, SMAD2, SMAD9, SMARCC1, SMG6, SMIM7, SMN1, SNAP29, SNRPD3, SNX1, SNX16, SNX21, SNX22, SOD1, SOX4, SOX8, SPAG7, SPAG9, SPATA13, SPATA6L, SPG11, SPG7, SPMIP8, SPOP, SPPL2B, SPSB3, SQSTM1, SRGN, SRP54, SRSF8, SS18, SSBP3, SSR3, SSU72, ST3GAL1, ST3GAL5, ST6GAL2, ST8SIA4, STEEP1, STK10, STOML1, STON2, STXBP6, SULT1A1, SULT1A2, SURF4, SYCE1L, SYNRG, TADA2A, TAF13, TAF8, TAF9B, TANC1, TAOK3, TBC1D16, TBL1XR1, TCTA, TDRD9, TECPR1, TEK, TFDP2, TG, TGM2, TGOLN2, THBS2, THEM4, THSD4, TIAL1, TIMM13, TIMM21, TIMM23B, TIMM50, TIMP2, TIMP3, TIPRL, TLE2, TLE5, TMCC3, TMED4, TMEM106B, TMEM119, TMEM165, TMEM184B, TMEM233, TMEM245, TMPO, TMT1A, TMTC2, TNRC18, TNRC6B, TPM1, TPO, TPST2, TRAF4, TRAF6, TRIM56, TRIM6, TRIM65, TRIOBP, TRMT13, TRMT9B, TRPM7, TRPS1, TSHR, TSLIG3C, TSPAN18, TSPAN4, TSPAN9, TSPOAP1, TSPYL2, TSR2, TTC23, TTC28, TULP4, TXLNG, TXNDC15, UBA2, UBC, UBE2B, UBE2G2, UBL3, UBN2, UNC5B, UPF3A, UPK3BL1, UPP1, UQCC6, USP31, USP51, USP9X, UST, UTRN, VEZF1, VEZT, VHL, VMA21, VMAC, VPS26B, VPS29, VPS4A, VPS53, WASHC1, WDR20, WDR4, WDR86, WHAMM, WIPF2, WNK1, WSCD2, WWC3, WWP2, XIAP, XKR6, XRCC1, YES1, YJU2B, YWHAB, YWHAE, YY1, ZBTB33, ZBTB44, ZBTB7A, ZBTB7C, ZC3HAV1, ZCCHC24, ZDHHC14, ZDHHC21, ZDHHC9, ZFAND5, ZFAND6, ZFP14, ZFP3, ZFP30, ZFP36L1, ZFX, ZHX2, ZMIZ1, ZMYM1, ZMYM3, ZMYND11, ZNF134, ZNF16, ZNF219, ZNF227, ZNF264, ZNF273, ZNF331, ZNF397, ZNF414, ZNF43, ZNF431, ZNF432, ZNF440, ZNF486, ZNF500, ZNF506, ZNF517, ZNF543, ZNF544, ZNF559, ZNF587, ZNF620, ZNF626, ZNF655, ZNF676, ZNF681, ZNF69, ZNF7, ZNF708, ZNF714, ZNF737, ZNF768, ZNF772, ZNF776, ZNF778, ZNF780B, ZNF789, ZNF805, ZNF83, ZNF844, ZNF862, ZRANB1, ZYG11B
